Paper: PMC9397613
Source: Rummagene, which extracts columns of genes from supplementary tables. Genes are given as human symbols even where the study used another organism, and not in the table's order.

Column: can-21-1692_supplementary_table_s8_-_12_supps8-12.xlsx-S9_sgRNA-TP53_enrichment-Supplementary_Table_9_sgRNAs_correlating_with_TP53_sgRNAs_enrichment
Caption: Click here for additional data file
Genes (37): ADD1, ARID2, ATM, ATXN3, ATXN7, BAG6, BRD7, CCDC6, CHD8, CHEK2, CNOT11, CSNK2A2, FAM193A, FARS2, FBXO42, GPATCH8, HOXB8, KIRREL1, METTL14, MNT, MRPS14, MRPS6, NF2, PBRM1, RBM15, RNF115, RPL22, RPRD2, TAOK1, TP53BP1, TRIR, UBE2K, USP28, WTAP, ZMAT3, ZNF318, ZNF326

Column: can-21-1692_supplementary_table_s8_-_12_supps8-12.xlsx-S9_sgRNA-TP53_enrichment-Unnamed_4
Caption: Click here for additional data file
Genes (52): ACD, ADRM1, APEX2, ATRX, AUNIP, BRAP, CCNI, CENPF, CEP120, CNOT2, DCLRE1B, DDX31, DNTTIP2, ERCC6L2, FAF1, FANCG, FERMT2, HAPSTR1, HEATR1, ITGAV, KIF18B, KIF2C, LIG4, NOLC1, NSUN5, NUCLEOLIN, PAGE2, PPM1G, PPP2R2A, PSME3, PTK2, PUM3, QRICH1, RAPGEF2, RASA4B, RPL30, RPS3, TERF1, TRIM50, TSLIG2, USP38, USP42, USP7, WDR89, XRCC4, ZC3H7A, ZFAND6, ZFR, ZNF622, ZNF699, ZWILCH, ZYX

Column: can-21-1692_supplementary_table_s8_-_12_supps8-12.xlsx-S10_sgRNA-TP53_mutation_status-Supplementary_Table_10_sgRNAs_correlating_with_TP53_sgRNAs_mutatin_status
Caption: Click here for additional data file
Genes (30): APOM, ATXN3, BRD7, CHD8, EARS2, ENO1, ERCC2, FDXR, FLII, GPATCH8, HARS2, HSD17B10, LARS2, MDGA1, METTL14, MRPS24, MRPS6, PGS1, PTAFR, QRSL1, RARS2, RFC2, RPRD2, SARS2, TARS2, THAP11, TP53, TWNK, VARS2, ZNF318

Column: can-21-1692_supplementary_table_s8_-_12_supps8-12.xlsx-S10_sgRNA-TP53_mutation_status-Unnamed_6
Caption: Click here for additional data file
Genes (51): ACD, ADRM1, AFDN, BOD1L1, BRAP, CCNG1, CCNI, CENPE, CENPF, CEP120, DCLRE1B, DNTTIP2, ERCC6L2, EXO1, FAF1, FERMT2, HAPSTR1, HEATR1, INTS12, KIF18B, KNTC1, MSI2, MUC12, NOLC1, NUCLEOLIN, PCF11, PPP2R2A, PSME3, QRICH1, RPF2, RPL18, RPL18A, RPL19, RPL23, RPL27, RPL27A, RPL30, RPL31, RPL36, RPL36AL, RPS27L, RPS3, SELENOS, TOP1, TSLIG2, UBE2D3, USP17L5, WDR43, WDR75, ZNHIT6, ZWILCH

Column: can-21-1692_supplementary_table_s8_-_12_supps8-12.xlsx-S12_Gene_expression-TP53-Supplementary_Table_12_Gene_expression_correlating_with_TP53_sgRNA_enrichment
Caption: Click here for additional data file
Genes (52): ACTA2, AK5, ANK2, ANXA5, ARMC9, ARSB, ATOSB, BBS12, C8orf58, CALU, CD63, CRTAP, CRYAB, CUBN, DNAI3, DRAM1, ECM1, EVC, FBN1, FDXR, GNG11, GPX8, HTRA1, IKBIP, KCTD4, LRP1, LRRK2, MRAS, MSRB3, OSTM1, PCDHGB7, PDLIM2, PKD2, PMP22, PROS1, PTCHD4, RHOJ, RHOQ, SAT2, SDC3, SESN1, SHISA4, SIRPA, SLC16A4, SPARC, SPP1, SUGCT, SYDE1, TIGAR, TNFAIP6, VCAN, WWTR1

Column: can-21-1692_supplementary_table_s8_-_12_supps8-12.xlsx-S12_Gene_expression-TP53-Unnamed_4
Caption: Click here for additional data file
Genes (25): ARHGEF19, ASS1, AUNIP, BDH1, CCDC88C, CNKSR1, DEF6, GALNT6, GRK2, IGSF9, KDM2A, MAPK13, MCM2, MED30, NET1, PROB1, SASS6, SGF29, SPEN, STRBP, TET3, TMEM216, TSEN54, WDR74, ZNF296
